Paper: PMC11004301
Source: Rummagene, which extracts columns of genes from supplementary tables. Genes are given as human symbols even where the study used another organism, and not in the table's order.

Column: fneur-15-1345520.nxml-Table_2-Gene; fneur-15-1345520.nxml-Table_3-gene; fneur-15-1345520.nxml-Table_4-Gene
Genes (17): NTNG1 SYNPO EGFR ATRX PIK3CA CDKN2B IDH2 FUBP1 CDKN2A PTEN IDH1 MDM2 TERT TP53 THBS1 NOTCH1 NF1
